Paper: PMC12743591
Source: Rummagene, which extracts columns of genes from supplementary tables. Genes are given as human symbols even where the study used another organism, and not in the table's order.

Column: PRCA-20-e70027-s001.xlsx-Table_1S-Supplementary_Table_1S_-_Total_protein_without_considering_sex
Genes (749): KRT80, BLMH, TKT, H2AC11, SRGN, JCHAIN, FLNA, ALB, LGALS3BP, LRRC4B, CACNA2D1, FAS, RPL8, KPRP, MAX, KRT9, FOLR2, ALDH9A1, APOE, SERPING1, A2M, CBLN2, C5, HBA1, LAMP1, EMD, LOC102724971, LILRB5, MAN1A1, APOD, PFN1, SERPINA3, MAP4, MADCAM1, PCYOX1, ASAH1, S100A4, CLIP2, GP1BA, DYNLL1, F9, C4BPA, CREBRF, TC2N, TALDO1, ANXA2, SERPINC1, SHBG, TGM3, SDR9C7, C7, PVR, SRRM1, VCY, F2, NBL1, PLXDC2, FAU, LORICRIN, PGK1, LGALS7, ALDOA, ABI2, TXN, EVPL, FCGR3A, PSMB4, PPP1R10, SERPINA5, ZG16B, KIT, PTPRM, SPON1, LUZP2, PTPRJ, COL18A1, APOL1, CORO1C, IGFALS, PTMA, CD59, FYB1, FAM234A, CTBS, DSP, ADAMTSL4, CALM1, ARHGAP15, GPNMB, MANF, TGFB1, F13A1, INPP5D, MMRN2, ZYX, AMBP, HRNR, SCGB2A2, PECAM1, ZNF766, CBLN1, HPSE, VCP, TMA7, PLTP, C4A, PTPRZ1, POF1B, CTRB2, AXL, PLEC, KRT32, SERPINA10, LOXL3, FABP1, CA2, APOC2, ARHGDIB, C4BPB, C8A, LBP, RPL23A, RAB11A, FGFR2, PPL, PLA2G2A, CSRP1, KLKB1, F13B, CFL1, PTPRG, STOM, ACIN1, LMNB1, KLK7, TLN1, CD99, ACO2, TNRC18, CTSD, KRT16, AHSG, ACTB, CD84, FGFR4, PRH1, STC2, CST3, PRDX1, FLG2, PNP, PGLYRP1, PARK7, CCL14, CPQ, EIF4A1, CD58, LAMA2, C1RL, EEF2, PCOLCE, GGH, MMRN1, GSN, CD163, NUDT3, BCLAF1, SERPINB3, DSG1, SELL, BST1, KIF26A, IGFBP4, SEMA4D, AHNAK, PROZ, ELANE, CDH5, IGFBP3, CSF1R, VNN1, RRBP1, LILRA2, HNRNPC, VASP, CPNE3, SERPINA12, SRP14, CFP, PDAP1, KRT79, FGL2, THRAP3, PDCD1LG2, PTMS, HABP2, PON3, TCN1, BIN2, IL1RAP, ICAM2, CSF1, PSMA3, CAT, SERPINA6, SLC25A6, COLEC10, CDHR5, UMOD, HMGN2, CETP, TUBA1B, CIC, LCP1, EIF5A, PYM1, GLUL, DSC3, SPP1, C18orf63, LPL, SH3BGRL3, PRTN3, LTBP1, HSPA5, APOC1, NPC2, EEF1A1, BPIFB1, LPA, PKM, RNASE4, PLG, VASN, CNBP, CLN5, DSC1, APOA4, APOH, SAA1, C1orf56, SRSF2, SERPIND1, PDGFB, ARMH4, KRT5, SIRPB1, SERPINB1, HMGB2, PF4, TGM1, ADGRL4, AP2B1, TMEM25, CD34, ITGA1, MBL2, GOLM1, PIGR, H1-3, C1QA, EFEMP1, CHRDL2, HPR, TPI1, GPX3, FCN3, NUP62, PSMA6, CFHR1, MYH3, FBLN1, SNCA, ST8SIA4, CDHR2, TTN, GPLD1, MDK, NAA25, NAGPA, DMTN, LCN2, CCL18, HMGB1, F7, SPINK5, CBLN4, F11, PFKM, DAG1, COTL1, ART4, COL1A1, SERPINA1, OSCAR, QSOX1, TF, ENO1, SIRPA, ITIH4, OAF, CCN2, BRD3, NHERF1, KRT73, GGCT, CLEC3B, CSTB, MYH9, PRSS1, NCAM2, PLD4, KRT14, CALD1, TMEM263, PRSS8, COL6A3, IVL, PPIA, EIF5B, C8B, GNS, ERVMER34-1, H1-2, SPARC, CFH, CORO1A, ARG1, RNASET2, CADM1, BCHE, ALPL, RNASE1, IL1R2, ANPEP, SAA4, NEXN, SPRR2A, NEO1, KRT6A, ANXA1, S100A8, SELP, PDGFRB, PI16, PSMB6, LILRB1, SHMT2, CSF2RA, LILRA1, PROC, NTRK3, RPL27A, ENG, LCP2, CASP14, MSN, PTPRC, PODXL, APOC3, PSMA7, TAGLN3, SEMG2, TTR, C2, APCS, CFHR3, PTPRB, HSPA8, CTNNA1, C3, CAMK4, SERPINE1, HSPB1, TMED2, SUSD5, LAMP2, OSMR, MYH10, LEPR, PKP1, CST6, CNDP1, SEMG1, C4B, IL18BP, SEMA4B, AFAP1, FLNB, PROS1, REG1A, S100A9, TYMP, SRCIN1, SFN, PPIB, OLFM1, RSU1, ICOSLG, CLEC20A, NTM, SPRR1A, PZP, AGRN, NIPSNAP3A, MTDH, C1R, HMGN1, NRP1, ADGRG6, PPBP, SBSN, GOT1, ITGB6, RPS27A, KRT31, ITIH1, CR2, ATF6, HMGA1, EGFR, DTD1, HCLS1, RAP1B, CTSC, TGOLN2, NRGN, MESD, F12, MECP2, APOM, KRT2, GAPDH, ACYP2, BASP1, RNASE7, CA1, PTGDS, C19orf33, PSMB5, CALML5, TIMP1, CTSG, VCL, DMKN, KNG1, SERPINF1, LYZ, MASP1, AFM, INHBC, LILRA3, ADGRF5, IGLL5, SERPINF2, HEG1, CLINT1, KRT19, VIM, SCGB1D2, CFHR2, TPM4, GHR, FABP5, F5, MERTK, CDH13, KRT85, PNPLA8, ANG, RPS6, SELPLG, S100A14, LASP1, KRT77, MST1, PDIA3, HBD, TMPO, KIAA0753, LMNA, FGG, GNB1, SLC39A10, NEGR1, SPP2, CAVIN2, MCAM, F10, AHCY, CARD9, FN1, CLU, H3-3A, RBP4, GYG1, CTSH, ITIH2, SSC5D, KRT86, TFIP11, GM2A, PRG2, TNIK, S100A16, PRDX2, FGB, CFI, CTSF, PRB3, PROCR, CTSS, GP5, A2ML1, ARF1, A1BG, KRT78, H1-5, DNAAF1, SCARF2, AHCYL2, PDLIM1, SPARCL1, ALCAM, KRT6B, CNPY3, ITIH3, ECM1, SHROOM3, ABI3BP, PLIN4, TXNDC17, NACA, KRT1, KRT34, PCBP1, DPEP2, THBS1, CDON, SDC4, TAGLN2, COL3A1, IGF2R, HAL, APOA2, IL13RA1, FGA, RALY, KRT15, BDNF, PSMA1, IGFBP5, OPCML, DPP4, HSPA1A, PLEK, XYLT2, ZNF800, ADRA2B, SLPI, HDGF, CFB, CRP, S100A11, ATP5F1A, IL33R, H4C1, CP, LY6D, ALOX12B, LIPG, H2BC12, LSAMP, SFPQ, KRT23, ICAM1, IL36G, NPM1, NUCKS1, APP, TFPI, FERMT3, SPRR3, IDH1, AZGP1, VCAM1, SMPDL3A, CPA4, FCGR2A, ACTL6A, HMCN2, LUM, HSP90AA1, BTD, RPS14, CDSN, ARPP19, AMY1A, VTN, GP6, H1-4, ITGB3, GC, COL1A2, AGT, EIF4B, CNTN1, PIP, SRSF4, ICAM3, HPX, CCL5, PPP1R12A, ACAN, FHL1, CHAD, PYGM, KDR, CD109, MAP1A, TNXB, TPM3, ADAMTSL2, APOC4, ACTR3B, TMSB10, FUBP1, LTF, CD5L, HRG, KRT4, H1-0, SH3BGRL, HP1BP3, HGFAC, HIF3A, KRT13, L1CAM, PF4V1, PDLIM7, C9, LYVE1, IL6R, TMEM40, YWHAZ, KRT27, RPL4, KRT3, DAP, CAP1, FSTL1, SERPINA11, SOD1, NECTIN1, CHGB, NUCLEOLIN, S100A7, LRG1, FETUB, JUP, IL1R1, PON1, MET, NCAM1, NRDE2, ITGB1, LGALSL, AKR1B10, APOB, CTTN, CDH1, FLG, DCD, C1QB, LOC102723407, RABL6, ATF6B, SERPINA4, APOA1, C1S, HP, GSDMA, PRG4, HMGB3, SUB1, C6, CPN1, SH3BGRL2, H1-10, IL7R, PCDH9, CAPN1, OPTN, TJP2, PCNP, C8G, ARHGDIA, MYH7B, CNTFR, KRT17, HBB, LRRC59, KRT10, KRT76, PGLYRP2, FCGBP, SOD3, FLT4, ATP2A2, BTF3L4, TUBB1, SERPINB12, ENSA, LDHA, SERPINA7, DLST, IL6ST, RPL30, ACTA2, SPTBN1, C1QC, TCOF1, NCCRP1, HSPA6, ACTN1, ORM2, CPN2, MAP3K2, CFD, CHL1, CD44, RAP1GAP2, KPLCE, ORM1, B2M, ATRN, TMSB4X, CPB2, MYLK, BPI, YWHAE, NCSTN, CSTA, CD14, ADIPOQ, IGFBP7, DSG2, HSPG2, ANXA7

Column: PRCA-20-e70027-s001.xlsx-Table_2S-Supplementary_Table_2S_-_Significant_protein_without_considering_sex
Genes (148): LCP2, HSP90AA1, ST8SIA4, TFIP11, YWHAE, OSCAR, TMEM40, IVL, CLINT1, CAPN1, GLUL, CPQ, STOM, LBP, KRT85, MAP1A, FERMT3, CA1, VCY, NHERF1, RNASE4, SEMG1, PROC, PCOLCE, KIAA0753, RALY, A1BG, RABL6, AP2B1, ARHGAP15, S100A7, ASAH1, ARMH4, ZNF800, PRSS8, SUSD5, CTSF, SAA1, IL7R, CTRB2, RPS14, LASP1, C1QC, EMD, KRT76, A2ML1, MAP4, MYH9, HMGB3, LCP1, BASP1, MCAM, SHMT2, PDLIM7, SRP14, ARF1, CSF2RA, LTF, LILRB1, SERPINB1, KRT34, IGFBP7, PFKM, HSPA5, THRAP3, COTL1, MYH10, DLST, IL13RA1, LPL, CLIP2, FGL2, DYNLL1, CPA4, DSC3, IL18BP, RPL30, LDHA, OPCML, PDCD1LG2, TTN, TMEM25, ACYP2, CSF1, SRSF2, HSPG2, CCN2, CHRDL2, BRD3, FYB1, LMNB1, KRT27, RPL27A, TAGLN2, MAP3K2, AGRN, MTDH, SERPINA12, SELP, LYVE1, CD163, HAL, CST3, CAMK4, CAP1, SLC25A6, OPTN, KRT79, CHGB, CORO1C, PCNP, FAS, PCBP1, CTSH, LEPR, CORO1A, SRSF4, TNXB, RPL4, PSMB6, KRT31, NEO1, C18orf63, CNBP, HPX, LRRC4B, TC2N, MYH7B, LILRB5, RPS6, GYG1, ATP2A2, TGOLN2, NCCRP1, PDGFB, MYH3, FAU, ADAMTSL2, SERPING1, TPM3, SRGN, MECP2, KRT73, NACA, DPP4, CA2, MADCAM1, COLEC10

Column: PRCA-20-e70027-s001.xlsx-Table_3S-Supplementary_Table_3S_-Total_protein_considering_sex
Genes (691): PTPRG, PLEK, SPRR2A, LMNA, BPIFB1, CAP1, PROZ, FGG, AMBP, RAP1B, ABI3BP, PDGFRB, COL18A1, NEGR1, S100A8, C2, TGM1, DYNLL1, HSP90AA1, LDHA, HPSE, SLC39A10, C1QA, CD99, PPBP, ITGB1, CTSG, DNAAF1, SCARF2, CDH5, SPRR3, PSMB5, GP6, C4B, SLPI, NCSTN, SFPQ, C3, PROS1, HAL, KRT10, EIF4A1, NPM1, LGALS7, LORICRIN, SRGN, RNASET2, CASP14, CBLN4, DSC1, KDR, APCS, LOC102723407, PROC, HMGB2, FLT4, HDGF, HMGN2, HRG, RPL23A, EIF5B, SRCIN1, CD34, KRT23, CARD9, SERPINB1, KRT3, KRT6B, ALPL, HSPB1, AXL, CFHR2, CSF2RA, RPS6, CPN1, BTF3L4, SERPINA10, PTPRC, S100A4, HPR, SH3BGRL, GP5, C9, MADCAM1, DSP, NEXN, LILRB1, EEF2, SFN, GP1BA, HBA1, ASAH1, ZNF766, ACYP2, MANF, OSMR, NACA, ALB, TCOF1, GSN, RSU1, CD14, SMPDL3A, MMRN1, CREBRF, SEMG2, SELENOP, PRDX2, ICOSLG, EGFR, FSTL1, HMGB3, FGB, PTGDS, CA2, TPM4, PDAP1, MAP3K2, FAU, CTSC, ENSA, F12, C1R, SAA4, CFHR1, BLMH, HSPA1A, CD58, SERPING1, GPNMB, PTPRJ, HMGA1, EFEMP1, KRT77, BST1, IGFBP4, DMTN, ACTA2, ABI2, DLST, ARF1, F13B, VNN1, JUP, APOL1, A2ML1, AFM, TJP2, RPL8, CPB2, PNPLA8, THBS1, CP, DSC3, DMKN, SERPINA4, SAA1, GLUL, PSMB4, H1-4, PRG4, H1-0, LCN2, AFAP1, MET, CD163, SHROOM3, TTN, CPQ, SBSN, PFN1, C1RL, CRP, SH3BGRL2, ICAM1, PON3, CHAD, TTR, ENG, PPIA, AHCYL2, CAPN1, PRSS8, SCGB1D2, FERMT3, KIF26A, PON1, STOM, PLD4, F10, A1BG, ADRA2B, S100A11, COL1A2, LGALSL, PRSS1, PCDH9, F2, ANXA2, IGFBP7, FBLN1, NTRK3, TIMP1, LOC102724971, SERPINF1, FOLR2, ITIH2, ACAN, ACTL6A, MBL2, CLIP2, YWHAZ, ARHGAP15, PIP, TMEM40, CD5L, APOC4, SERPINA6, PLEC, IGF2R, AHSG, ALOX12B, ANXA1, CSRP1, CFP, PZP, SERPINA11, NCAM1, TGOLN2, FCN3, C1QB, NRDE2, COL1A1, LAMA2, GGH, SERPINB12, ORM1, H3-3A, COTL1, LPA, LUM, ICAM2, RABL6, C6, LILRA1, CTRB2, ITIH1, FAS, MYH10, NECTIN1, ELANE, APOE, S100A16, SPP2, ATRN, HPX, CTSF, IL33R, TNRC18, SPARC, KRT9, APOC2, SDR9C7, LY6D, HEG1, APOH, B2M, C5, CCL18, SERPINA12, CST3, NCAM2, CBLN2, CDSN, PROCR, FGFR1, SIRPB1, CTTN, SERPIND1, LIPG, CCN2, PPP1R12A, CAVIN2, CD44, IGFALS, PI16, KNG1, F5, SIRPA, KRT17, C1orf56, MERTK, CFD, LRG1, DSG2, L1CAM, MDK, BTD, CALML5, FGFR4, LGALS3BP, CORO1C, CNDP1, FABP1, CFL1, NIPSNAP3A, PLIN4, APOB, S100A7, ACTR3B, SUSD5, SHBG, CACNA2D1, C19orf33, GOLM1, FLNA, MAX, BCHE, XYLT2, C7, HMGN1, CLN5, TYMP, FAM234A, CSTA, PRDX1, HSPA5, CLEC20A, REG1A, CDHR2, ERVMER34-1, POF1B, CCL14, APOC3, FABP5, NHERF1, TUBB1, MASP1, F7, CLINT1, CST6, NUP62, TGFB1, GGCT, C4A, NTM, CHRDL2, PNP, NAA25, SH3BGRL3, AGT, F13A1, PSMB6, FLNB, APP, FCGBP, MST1, C8G, RAP1GAP2, MYH9, INPP5D, H1-3, NUCLEOLIN, GNS, KRT6A, ADIPOQ, DCD, ALCAM, KPLCE, GC, PLA2G2A, RPS14, CDH13, ITIH3, CD109, TMA7, ADGRG6, CPA4, NRP1, CDHR5, DPP4, FCGR3A, MYLK, ATF6, A2M, CFHR3, SERPINE1, ARG1, IL6ST, LOXL3, CCL5, SERPINA3, AHCY, H1-10, RRBP1, CLU, CDON, CD84, PF4, PTPRB, IL6R, IL7R, IL1R2, PRG2, EIF4B, H2BC12, OAF, QSOX1, VTN, SPON1, EEF1A1, MAN1A1, COLEC10, PRTN3, PCNP, H1-2, SUB1, AP2B1, CFI, ALDH9A1, S100A9, KRT14, H1-5, NEO1, CAT, KRT78, ZYX, PTPRM, VASN, HABP2, KIT, PRH1, FUBP1, PDLIM1, F11, NUCKS1, SCGB2A2, AMY1A, NBL1, LSAMP, FLG2, APOA4, CHL1, PSMA3, CPNE3, C4BPA, IL36G, GOT1, MMRN2, ACTN1, SELL, KRT27, TMEM263, ARHGDIB, KRT13, KRT2, CTNNA1, IL1R1, EIF5A, FETUB, SEMA4B, ITGB3, KIAA0753, FGA, AKR1B10, KRT32, GAPDH, ANG, LYZ, AZGP1, APOC1, KLKB1, TLN1, PODXL, LCP2, SERPINA5, IGFBP5, PKM, PSMA1, KRT4, CNPY3, NAGPA, PLTP, CA1, NCCRP1, PVR, HSPG2, AGRN, SOD1, CTBS, ZG16B, C1S, KRT15, SERPINF2, C18orf63, CETP, KRT86, TXN, CBLN1, AHNAK, LAMP2, PGLYRP1, CHGB, PPP1R10, LEPR, ARHGDIA, C1QC, SPRR1A, JCHAIN, CADM1, TNXB, HGFAC, TPI1, TMSB10, LILRA3, TC2N, HMGB1, KRT19, NUDT3, ART4, LRRC59, PCOLCE, HP, UMOD, CNTFR, RNASE7, KRT80, PCYOX1, MAP1A, IGLL5, FGFR2, CFB, PLG, KRT16, SDC4, TFIP11, CTSD, S100A14, LILRB5, TMEM25, SERPINA1, ATF6B, SERPINA7, INHBC, PGK1, PARK7, ANPEP, VCL, C8B, SNCA, ICAM3, HCLS1, FCGR2A, KRT73, TNIK, CSF1, PPIB, TF, PTMS, HNRNPC, TGM3, ECM1, DAP, NRGN, ADGRF5, SRRM1, LTBP1, LBP, CALD1, ENO1, KRT76, DTD1, PCBP1, APOA2, NPC2, ALDOA, TMSB4X, C4BPB, TCN1, HP1BP3, KRT5, CD59, IL1RAP, MCAM, SEMG1, GPX3, BASP1, TALDO1, OSCAR, PTMA, TXNDC17, OLFM1, DPEP2, SPP1, LYVE1, CNBP, HRNR, BRD3, ST8SIA4, ADAMTSL2, SPTBN1, SELP, FLG, PECAM1, SPARCL1, ITIH4, STC2, H4C1, RPS27A, PTPRZ1, CTSS, FGL2, PSMA6, YWHAE, GPLD1, KLK7, PPL, KPRP, ADGRL4, CLEC3B, FN1, CPN2, CNTN1, FHL1, IL13RA1, PDGFB, PDCD1LG2, PIGR, CR2, LPL, LUZP2, FYB1, KRT1, TFPI, H2AC11, HSPA8, PDLIM7, MESD, ADAMTSL4, TMPO, PF4V1, GM2A, RBP4, VCP, CSF1R, TUBA1B, HIF3A, SELPLG, GSDMA, RNASE1, C8A, LASP1, APOD, F9, LTF, PGLYRP2, LILRA2, CFH, GHR, BDNF, APOA1, CDH1, PLXDC2, SERPINC1, BPI, SOD3, RAB11A, DSG1, VCAM1, SSC5D, COL6A3, HMCN2, MTDH, PKP1, HSPA6, VASP, IGFBP3, SERPINB3, PDIA3, ACTB, APOM, ORM2, DAG1, SEMA4D, SPINK5, ITGA1, LAMP1, RPL30, HBB, BIN2, COL3A1

Column: PRCA-20-e70027-s001.xlsx-Table_S4-Supplementary_Table_4S_-_Significant_proteins_in_women
Genes (152): SPRR1A, DMTN, GP5, SERPING1, TMPO, HSPA5, TNXB, FERMT3, CBLN1, CTSF, QSOX1, FLG, TGOLN2, DSC3, PRSS8, SFN, TALDO1, PPP1R10, SRGN, LDHA, ABI2, PRSS1, RPS14, PSMB4, IL7R, RPS6, AHNAK, PCNP, TC2N, TPI1, GNS, CPQ, PLTP, CD163, CCL14, ST8SIA4, ALOX12B, MYH10, SERPINA6, TTN, TCN1, RAB11A, NTM, PDGFB, NUDT3, TMEM263, PLA2G2A, H1-2, GOT1, SCGB1D2, CHRDL2, MCAM, GPNMB, PROCR, DNAAF1, PROC, ADAMTSL2, CHGB, PDLIM7, GLUL, PF4V1, SOD3, MAP3K2, OSCAR, TFIP11, PDCD1LG2, PDIA3, CA1, LTF, LILRB1, F13B, PSMA3, IGFBP7, C18orf63, TMEM40, HSPG2, TUBB1, FAU, RPL30, RNASET2, CST3, NEO1, IL33R, MYH9, LASP1, CD109, PARK7, ITIH3, AP2B1, ARF1, LPL, PCBP1, ZG16B, CNBP, NHERF1, HPX, NCCRP1, ACYP2, HAL, PCOLCE, SELP, SERPINB1, CPA4, FLNB, H1-10, CAPN1, BASP1, LCP2, VASP, KRT23, A2ML1, H3-3A, LY6D, DLST, ITGB3, CA2, AMY1A, CTSS, EEF2, CLIP2, RNASE7, LAMA2, SLC39A10, NACA, PSMB6, AFAP1, HSP90AA1, POF1B, SPTBN1, SAA1, LEPR, MAP1A, PDLIM1, MET, AGRN, CCN2, CSF2RA, FCGR2A, STOM, FAS, RABL6, SEMG2, AXL, FYB1, SHROOM3, SERPINA12, EIF4B, FUBP1, IL13RA1, TMEM25, AHCYL2, HSPA1A

Column: PRCA-20-e70027-s001.xlsx-Table_S5-Supplementary_Table_5S_-_Significant_protein_in_men
Genes (55): AFAP1, CCN2, AGRN, CARD9, MYH10, CD84, H2AC11, KRT73, LILRB1, PDIA3, TC2N, CCL18, CTSF, CLINT1, CD163, RAB11A, SCARF2, MYH9, YWHAE, C1QA, PROC, MCAM, COL18A1, MAP1A, SRRM1, PRG2, LOC102724971, SFPQ, CHRDL2, COLEC10, ASAH1, CD99, RABL6, DLST, CSF1R, CBLN1, HMGB3, PDGFB, CORO1C, CST3, STC2, LIPG, SAA1, ACYP2, KRT27, RPL30, VCP, LBP, DYNLL1, LASP1, ARHGAP15, NUP62, ITGB3, AP2B1, PSMA3
